Source: Rummagene, which extracts columns of genes from supplementary tables. Genes are given as human symbols even where the study used another organism, and not in the table's order.

Genes (6): AQP8 AQP1 AQP5 AQP3 AQP4 GAPDH
Column: 41598_2025_Article_4516.nxml-Table_1-Gene

Paper: PMC12144217
